Paper: PMC5021067
Gene lists read by software from the paper's tables and supplementary files (Rummagene). Names were converted to human gene symbols, whatever the organism studied; row order is not kept.

Column: v1.xml-Table_3-GWAS-proposed_gene
Genes (29): CDC123 HDAC4 LRMDA TNS1 DAAM2 SPATA9 THSD4 GSTCD AGER MFAP2 TGFB2 NCR3 HHIP PPT2 PID1 INTS12 CCDC38 HTR4 PTCH1 KCNE2 NPNT RARB ADAM19 MECOM FAM13A LRP1 CFDP1 ARMC2 MMP15

Column: v1.xml-Table_3-eQTL-regulated_gene
Genes (30): HLA-DRB1 HLA-DRB3 BTN3A2 HLA-C SNRPF PADI2 LRMDA ZFP57 TUBB APOM MFAP2 HHIP ATP6V1G2 CAMK1D AGER CDSN TNS1 CDC123 PGBD1 FAM13A NPNT RHOBTB3 PSORS1C1 ADAM19 HLA-DQA2 HLA-A FBXO38 HLA-DRB4 TGFB2 STAT6

Column: v1.xml-Table_4-Gene_Symbol
Genes (21): PTCH1 TRIM38 SPINK6 BRWD1 PADI2 ARIH2 SLC35A1 NR3C1 HOXB7 ROM1 CARMIL1 RBP2 PABPC4 HLA-DQB1 VDAC2 TGFB2 APOM ZSCAN31 ITIH5 POLR1H ZFP57
